Paper: PMC8918776
Source: Rummagene, which extracts columns of genes from supplementary tables. Genes are given as human symbols even where the study used another organism, and not in the table's order.

Column: fcvm-09-832591.nxml--Unnamed_0
Caption: were downregulated in AVC. The top 10 upregulated and downregulated genes are summarized in **Table 1**  The top 10 up- and down-regulated DEGs in AVC and normal sampleTop 10 up-regulated DEGsMMP12SPP1MMP9IGJPPBPMMP1SCG2IGLC1IBSPCOL11A1Top 10 down-regulated DEGsADIPOQWIF1NANOS1MUM1L1ITLN1COL6A6TCEAL2TSPAN8ATP1A2PDZRN4
Genes (19): ADIPOQ, ATP1A2, COL11A1, COL6A6, IBSP, ITLN1, JCHAIN, MMP1, MMP12, MMP9, NANOS1, PDZRN4, PPBP, PWWP3B, SCG2, SPP1, TCEAL2, TSPAN8, WIF1
